Paper: PMC9619212
Source: Rummagene, which extracts columns of genes from supplementary tables. Genes are given as human symbols even where the study used another organism, and not in the table's order.

Column: Table_1.DOCX-0-Gene_name
Caption: Sciences (Tianjin, China) and Sangon Biotech (Shanghai, China). The primer sequences are shown in **Supplementary Table S1**  Click here for additional data file
Genes (21): SYT4, HRH4, EGFR, TP53BP2, VEGFA, LHX1, SRC, PTK2, MX2, AOX1, SCN1B, WNT5A, CXCL8, EPAS1, KDR, E2F8, E2F7, SLC16A7, WASL, HTRA1, MX1

Column: Table_6.XLSX-Sheet1-Unnamed_2
Caption: Click here for additional data file
Genes (529): BACE2, IGSF10, PRRT3, CIST1, SETD9, ADCY6, S100A5, METTL27, FOLR2, ATP10A, ARHGEF17, IDO2, EPAS1, OCSTAMP, RBPMS2, MN1, ABCC8, TIPE3, CYP17A1, KCNJ2, RIC3, COL12A1, SLC4A3, CELSR1, SMTNL1, DLL3, ETV5, KLRF1, CDKL4, KLRF2, CD300LG, TIMP4, LMAN2L, CCR7, GZMK, NHSL3, SPRY2, SGPP2, ASIP, CACNA1B, AMDHD1, CAMK2N1, RAB6B, CDCA8, SLC6A1, TNFAIP6, CAPN3, MIS18A, RAB44, SFRP4, GPR82, NPR3, SLC2A10, CARMIL3, NLGN3, PLS3, DMKN, CD36, CDC50B, LHFPL4, ZBED8L, ELMO3, GZMA, SCN4B, KIF7, GPR142, IL1R1, MID1, PTGER3, RGS1, FBXL22, UBE2L3, GPLD1, NHSL2, TBX3, PER1, GSDMA, NINJ2, KCNK9, ACTA1, PCDH19, FLRT1, MESP1, C3, B3GNT7, HUNK, ARHGEF19, BSN, PTPRR, TJP2, CPLANE2, FAM131B, IFI27, KIR2DS1, CCDC166, SCRN1, CCDC159, SYCP1, MSH4, IFITM10, WNT5A, PLEKHD1, TRIB3, MCM10, MRAS, CLDN3, ZFP57, ALPL, PTX3, SCARF2, MATN1, LTBP4, ECHDC3, KIF27, SCN1B, CMKLR1, CFAP410, AMPH, CERS6, E2F7, EVA1B, RASSF10, PERP, JAG2, GP9, KCNS1, DEPDC1, ENTPD8, ANO9, PDK4, TNFSF15, FCGR1A, PRND, SEMA3B, COL1A1, FAT4, CD276, COL27A1, LAMA1, ADRB3, FN1, FAM3B, RAB39A, PRR15L, DENND10, MX1, GON7, CDKN1A, FRZB, PCDH7, PTPRB, TUFT1, KANK1, SYT3, PAK6, WFDC3, GCSAML, TMPRSS3, SPA17, GSTM3, SNTA1, TP53BP2, SMIM10L1, AMOTL1, IHO1, SHISA8, ZNF704, DNAJA4, CIBAR2, SCARA5, CLCN1, SKA3, SGK1, SLC39A8, KIR2DL5A, RHAG, GDPD2, SERPINH1, ZNF853, TACC1, APOLD1, PON1, RUNX1T1, SUSD5, PLVAP, PLPPR5, LOXL4, CHRND, KIF2C, ATP2A1, DCLK2, LIPG, SYT4, CES4A, EPS8L2, ADORA1, OSCP1, SERF1A, ELANE, KRTAP11-1, RPGRIP1L, WFDC5, TCP11, TUB, CCL5, SOX13, SLC22A14, CSPG4, HCN3, MMP15, SACK1C, MAPK10, CNPPD1, FAM217B, FZD8, TJP1, CDH20, SLC5A9, FCGR3A, ACVR1C, EXO1, YPEL4, SUSD2, ZFP2, EFHB, GP5, TAAR1, OLFML2B, INA, CD70, EPB41L1, VSTM2L, ILDR2, HS3ST2, GATA2, PLPP2, FGD5, TENM4, SHE, SCML1, LHX3, C17orf100, LRP11, KRT23, PLPPR2, GRHL1, CNMD, TMEM150C, LRAT, KCNC4, MYH7, ABCC9, LANCL1, ABTB3, LAMA4, CGNL1, RARRES1, TSPAN11, FAM170A, CD1A, SGK2, WDR35, ANGPTL4, TMEM232, MAGI1, SERPINB10, ZNF25, RGS17, ALG14, ZPBP, PSD2, AXIN2, SCML4, LTF, ZP2, MS4A2, CHCHD10, CYGB, ENPP1, BUB1B, MSI1, ISG15, MARCKSL1, RNF39, RTL9, NELL2, E2F8, FBLN1, MRGPRF, SLC6A9, ADAMTS1, KCTD19, GNAL, NEXMIF, GPR119, SPC24, ZBED8, HSPB8, PTGR1, HKDC1, PDE7B, ID3, GZMB, FAM124A, KLF11, VEGFA, TGFB1I1, FMOD, CDH1, EPM2A, C2CD4D, ARFGEF3, CRYAB, DNAJC6, KDR, COPZ2, RBFOX2, PAPLN, LRRC71, RHPN2, MR1, SCN11A, ASB2, ALDH1A2, CCDC3, DAPL1, RDM1, VWA2, TCAF1, TAC3, GRIN2A, IGFBP3, MPV17L, LSMEM1, WNK3, MIPOL1, LHX1, TMPRSS2, ZBTB4, PRSS23, MYH14, PACRGL, MAGED4B, SNX33, LRTM2, TMEM100, TGFB2, KLHDC1, MAP1B, CRYBA1, DNA2, ZSCAN31, TNNC1, TNC, KLF17, DRC12, PARPBP, LTB4R2, EGR2, CCDC191, DMRTA1, EIF3J, AGRN, OSBPL6, CBLIF, TRMT9B, OR52B2, BEND7, S1PR3, JAG1, PADI3, DKK3, WASL, CYB5R2, KIF18B, GDF15, DOK7, ARMCX4, MTUS1, KLRC1, DIRAS3, CACNA2D1, HRH4, ADGRG5, CRYBA4, RPH3A, SOX18, DLL4, NIPAL2, NRIP3, ODAD4, PARD6B, ARMH4, KLRB1, APOA2, EGR1, SCG5, FERMT2, DNAH6, SMARCA1, ZNF286A, CPNE5, SSTR1, GPR4, WNT10A, MMRN2, ALKBH6, VASH2, DES, FOXO6, CXCL2, CRTAM, IL21R, MGST1, NXNL2, RIBC2, CDHR1, ZAN, CPB2, ZDHHC22, DHRS9, ZNF383, CD274, MYOM1, ITGA3, HOXC8, CCDC57, NWD1, EFCAB7, TRPC3, KCNA6, P3H2, MAG, CDKL2, MX2, MYO1B, SEMA3A, TBC1D16, REC8, PIGR, PPP1R14A, DLC1, PAMR1, MMP3, SLC30A4, TMEM269, OR2G3, KCNJ16, GPM6A, MYL2, FST, GPR101, DNAH2, KBTBD11, ZSCAN16, SERPINB2, PATJ, CITED4, UGT8, XCR1, MAPK11, TRIM44, SLC16A7, DMTN, HSPG2, POLR3G, ZNF19, ITGB4, GCNT4, CHST2, CXCL8, ABCB11, TMEM114, FAM171A1, CCL4, MATN3, KCNAB3, WDR27, MAB21L1, CCDC136, AOX1, CLEC6A, SLC9B2, CUBN, AXDND1, TEKT2, HES4, AARSD1, PCDH17, CHST1, MYO5B, CSF1, PTGS2, C1R, STX1A, RND1, COL1A2, OCLN, SSTR2, FAM171B, MAMDC2, ANKRD34A, SELENOM, TNR, BFSP1, UNC5A, B3GAT1, ZNF462, SPRY4, SLC26A9, HTRA1, RRH, GTF2F2, IL1B, STK32C, CRTAC1, TUBB6, AZGP1, CPZ, MXRA5, CRPPA, PCDHGC4, CCL3, KIAA1614, RRP8, CAPN14, SHISA3, LRATD1, SMIM17
